Paper: PMC6931203
Gene lists read by software from the paper's tables and supplementary files (Rummagene). Names were converted to human gene symbols, whatever the organism studied; row order is not kept.

Column: main.nxml--On_a_Tumor
Caption: expression level of above 1 transcript per million, chosen here as the expression cutoff (**Table 2**)  Median Expression of 15 Checkpoint mRNAs in Bladder Tumor Samples in the TCGA DatabasePVRL2CD276LGALS9HVEMCD40VISTAPVRBTN3A1/CD277CD48ICOSLGCD200VTCN1CD86CD274/PD-1LTNFSF9/CD137L
Genes (23): ICOSLG, CD96, TNFRSF14, TNFSF4, TNFSF18, VTCN1, CD276, CD48, HHLA2, TIGIT, PVR, CD80, CD70, VSIR, CD40, CD274, TNFSF9, CD86, CD200, PDCD1LG2, PVRIG, IDO1, NECTIN2

Column: main.nxml--mRNA_Name
Genes (12): CD40, CD276, ICOSLG, NECTIN2, CD200, VSIR, CD86, TNFRSF14, LGALS9, CD48, PVR, VTCN1
